Source: Rummagene, which extracts columns of genes from supplementary tables. Genes are given as human symbols even where the study used another organism, and not in the table's order.

Genes (5): SLC6A4, EGFR, CYP3A4, DRD2, CYP2D6
Column: 12871_2025_Article_3379.nxml-Table_5-Unnamed_0

Paper: PMC12797940
